Paper: PMC10652298
Source: Rummagene, which extracts columns of genes from supplementary tables. Genes are given as human symbols even where the study used another organism, and not in the table's order.

Column: ACEL-22-e13989-s002.xlsx-AD_sc_chipseq_genes_different_s-Unnamed_1
Caption: coefficient Aβ values (Figure 1e,h,i; Figure S1b, with detailed data in Tables S1 and **S2**)  Table S2  Click here for additional data file
Genes (29): KIF6, PARD3, EBNA1BP2, DZIP1L, TSPAN19, PEX5L, LDLRAD4, SEPTIN4, RTKN, MED8, GRHPR, UBE4B, PIK3C2B, ZNF408, SH3TC2, MTMR4, TPD52L1, GPRASP3, NLN, STPG1, CCNE2, RTN4, SLCO1A2, PRR5L, RAP2B, MAP6D1, RHOU, CNDP2, LRRIQ1

Column: ACEL-22-e13989-s003.xlsx-AD_sc_chipseq_genes_same_sign-Unnamed_1
Caption: sign” in their transcriptional log fold change and coefficient Aβ values (Figure 1e,h,i; Figure **S1**)  Table S1  Click here for additional data file
Genes (59): SUB1, UBXN10, DYNLT5, TJAP1, CD109, GPR161, SEPTIN11, DLG2, TTC9, ENO4, OLIG1, LARP6, SVIL, NIPSNAP3B, PARVA, DRC1, TTYH2, CEMIP2, SLC49A3, JAK3, SOX10, HTRA1, TMEM258, LRRC3B, SLC6A9, RORA, ARSG, BDNF, SOX6, NRG3, SLC16A6, TPD52L1, TMED10, ATAD2, C11orf58, TNK2, HES4, SPP1, FOLH1, ABRACL, E2F1, DAW1, PRSS35, CEP97, CCN1, GPM6A, ADORA2B, DUSP7, FUT2, SH2D5, TCEAL2, CNDP1, ZNF496, SUN2, TNFRSF21, CYS1, CCP110, PGM1, QDPR
